Gene lists read by software from the paper's tables and supplementary files (Rummagene). Names were converted to human gene symbols, whatever the organism studied; row order is not kept.

Genes (7): ACTB, COL1A1, COL3A1, COL4A1, IL10, IL17A, IL6
Column: izaf178.nxml-Table_2-Gene

Paper: PMC12688065
